Paper: PMC12644247
Gene lists read by software from the paper's tables and supplementary files (Rummagene). Names were converted to human gene symbols, whatever the organism studied; row order is not kept.

Column: MCO2-6-e70499-s001.docx-0-Gene
Genes (10): ALDH1A1 CCND1 CD24 CD44 CXCR4 LEF1 MMP2 MMP9 SOX2 USP30
